Gene lists read by software from the paper's tables and supplementary files (Rummagene). Names were converted to human gene symbols, whatever the organism studied; row order is not kept.

Genes (7): ACTB FAS LPL MMP12 PNPLA2 SCD SLC27A1
Column: fendo-10-00392.nxml--Gene
Caption: and lipolytic enzymes and related factors were performed with the primer sets listed in **Table 1**  Sequences of oligonucleotide primers for real-time PCRACCFASSCD1MEPPARγFATP1PPARαCPT1aLPLATGLCGI-58ACTB

Paper: PMC6593053
